Source: Rummagene, which extracts columns of genes from supplementary tables. Genes are given as human symbols even where the study used another organism, and not in the table's order.

Genes (15): CACNA1C CASQ2 CAV3 FKBP1B GPD1L KCNE1 KCNE2 KCNJ2 KCNQ1 NOS1AP RYR2 SCN1B SCN4A SCN4B SCN5A
Column: v1.xml-Table_1-Gene

Genes (13): ANK2 CACNA1C CASQ2 KCNE1 KCNE2 KCNH2 KCNQ1 NOS1AP RYR2 SCN1B SCN4A SCN4B SCN5A
Column: v1.xml-Table_3-Unnamed_2

Paper: PMC3288202
